Paper: PMC10724784
Gene lists read by software from the paper's tables and supplementary files (Rummagene). Names were converted to human gene symbols, whatever the organism studied; row order is not kept.

Column: tjg-34-11-1124.nxml--Mutations
Caption: national12,13 data, some mutation rates are observed to have differences at the regional level (**Table 4**)  Comparison of Mutations Detected in the Current Study with International and National LiteraturePrevious StudiesAKT1APCATMBAXBRAFBRCA1BRCA2CASP8CDC27CDK4DCCEGFREPCAMERBB2FBXW7KITKRASMETMLH1MLH3MSH2MSH3MSH6NRASPIK3CAPMS2PTENRETSMAD2SMAD4TGFBR2TP53
Genes (32): FBXW7 MLH3 AKT1 TP53 CDC27 EGFR EPCAM PMS2 KRAS BRCA2 PIK3CA MLH1 CDK4 MSH3 MSH2 MET DCC APC BRCA1 NRAS SMAD2 BRAF BAX MSH6 KIT RET TGFBR2 SMAD4 PTEN CASP8 ERBB2 ATM
